Gene lists read by software from the paper's tables and supplementary files (Rummagene). Names were converted to human gene symbols, whatever the organism studied; row order is not kept.

Genes (7): ATG101, ATG13, ATG14, PIK3C3, TRAF3, UVRAG, ZRANB1
Column: cancers-15-01112.nxml--Target_Gene
Caption: components, including ATG3, ATG4, ATG13, ATG14, and ATG16L, are summarized in Figure 1 and **Table 2**  Ubiquitin ligases and deubiquitinating enzymes that regulate ATG proteinsNEDD4LUSP1USP20STAMBPHUWE1RNF5CUL3USP10USP13USP14USP15SMURF1FBXL20-CUL1 UBE3CUbiquitination of VPS34; regulated reciprocally by TRABID involved in liver pathogenesisBIRC6LUBACZBTB16-CUL3-Roc1Gigaxonin

Genes (12): BIRC6, CUL3, HUWE1, NEDD4L, RNF5, SMURF1, STAMBP, USP1, USP10, USP13, USP15, USP20
Column: cancers-15-01112.nxml--Ubiquitin_Ligase

Paper: PMC9954143
